Paper: PMC7611463 (part 2 of 7)
Gene lists read by software from the paper's tables and supplementary files (Rummagene). Names were converted to human gene symbols, whatever the organism studied; row order is not kept.

Column: EMS127617-supplement-supplementary_table_1.xlsx-64_cell_types_signatures_txt-Unnamed_14
Caption: T-cells, and T-cell subpopulations with intermediate functional states as well as T regulatory Cells (**supplementary table 1**)
Genes (293): ADAM18, ADAMTS12, ADIPOQ, AIMP2, ANKRD1, ANKRD55, ANPEP, AOX1, AP1M2, AP2M1, APCS, APOA1, APOA2, ARHGAP15, ARHGEF15, ARL6IP4, ASH2L, BAG3, BEST1, BMS1, BRD2, C19orf53, C8A, CACNB2, CALB1, CAPN2, CASP5, CASQ1, CAST, CAV1, CCDC81, CCDC88A, CCL17, CCL23, CCR3, CCR6, CCR9, CD160, CD164, CD22, CD28, CD3G, CD63, CD79B, CD81, CD8A, CD9, CDC14A, CDC20, CDH15, CDSN, CELSR3, CETN2, CETP, CHMP7, CILP, CLEC1A, CLEC1B, CLEC5A, CLIC1, CLTC, CMA1, CNKSR1, CNR1, COL1A1, COL3A1, COL5A2, COL5A3, COPA, COPB1, CPA2, CPAP, CTLA4, CTNNA3, CTSG, CXCL13, CYBB, CYP19A1, DAB1, DAB2, DAD1, DAZL, DBI, DCN, DEPDC5, DGKB, DIAPH1, DIO2, DLEC1, DLG4, DNAJB1, DNAJB14, DPEP2, DPT, DUT, E4F1, ECHS1, EGR4, EIF4E, ELN, EPHA3, ERG, ERN1, EXOC1, F3, FCER1G, FCER2, FCN1, FDX1, FIBP, FLRT3, FNDC3A, GAST, GATA1, GGA2, GIPR, GJA4, GJB5, GK2, GNG3, GNLY, GOLGA4, GP1BA, GPR137, GPR15, GPR171, GPR3, GPR52, GYPA, GZMB, GZMK, H2AZ1, HARS1, HBB, HCRTR2, HES2, HEXA, HIF1A, HK3, HOXB3, HPD, HPGDS, HRH4, HSPB6, ICOS, IGBP1, IL1A, INSL3, IPO5, ISLR, ITGA2B, ITGA8, KANK3, KCNJ1, KCNJ13, KCNJ14, KCNK13, KDR, KIF22, KIF26B, KRT1, KRT19, KRT5, LAD1, LAG3, LAIR2, LAMA3, LAPTM4A, LAPTM4B, LPAR4, LRP4, LTF, LY6H, LYST, MAK, MAN2C1, MAPK14, MBD4, MCM3, MEP1B, MIF, MLH3, MMP25, MMRN1, MMRN2, MRPL28, MS4A6A, MSH3, MSR1, MTRF1, MYH2, NDUFA8, NDUFB7, NDUFS2, NDUFS5, NFE2L2, NKG7, NOP53, NOTCH4, NPAT, OMD, P2RY14, PAX2, PGM1, PI3, PIR, PLCG1, PLCL1, PNOC, PNPLA2, POLR1G, POLR2A, POP5, PREB, PRF1, PRG2, PRKCB, PRTN3, PSMD10, PTCRA, PTGDR, PTGIR, PURA, QPCT, QRSL1, RABGEF1, RALA, RAPGEF1, RARA, RASA2, RBL2, RFC4, RHD, RHOF, RNASE3, RUNX1, RUVBL1, SARDH, SCAMP3, SCRG1, SERPINB5, SFN, SGCA, SGCD, SH2D1A, SH3BP1, SIGLEC9, SLC19A1, SLC1A2, SLC1A7, SLC25A32, SLC31A1, SNED1, SNX2, SORCS3, SOX15, SPTAN1, SSR4, ST14, TBX4, TCF21, TCL1A, TKTL1, TLX2, TPM3, TPP1, TPR, TRADD, TRAF1, TRAT1, TREM1, TREM2, TRIM3, TRMT112, TRPM6, TSHR, TTN, TULP4, UBAP2, UBE2I, USP6, VPREB3, VPS54, VWF, WASHC3, WNT16, XCL1, ZBTB32, ZFTA, ZNF16, ZNF197, ZNF264, ZNF471

Column: EMS127617-supplement-supplementary_table_1.xlsx-64_cell_types_signatures_txt-Unnamed_15
Caption: T-cells, and T-cell subpopulations with intermediate functional states as well as T regulatory Cells (**supplementary table 1**)
Genes (294): ABCB1, ABI1, ADAMDEC1, ADAMTS12, AFF2, AHSP, ALDH1A2, AOX1, APCS, APOA1, APOA2, APOB, ARL8B, BAHCC1, BTNL8, C9, CACNB4, CAMK2B, CBLC, CCL1, CCL22, CCL23, CCNC, CCNG1, CCR3, CCR5, CD160, CD4, CD80, CD8A, CD8B, CD96, CDC27, CDH15, CDK7, CDK9, CDKN3, CEPT1, CGRRF1, CHAF1B, CHD1L, CHIT1, CHRM2, CHRND, CLC, CLCN1, CLCN5, CLCN7, CLEC1A, CLTA, CLTC, CNKSR1, CNR2, COG2, COL10A1, COL19A1, COL1A2, COL5A1, COL5A3, COL6A1, COPA, COPB1, COPS8, CORO7, COX4I1, COX5B, COX6A2, CPA3, CPB1, CRTAM, CSF1, CSF2RB, CSF3R, CTSW, CUBN, CUX2, CXCL13, DBI, DCT, DDX3X, DEFB1, DEPDC5, DIAPH1, DLEC1, DNASE2B, DPEP2, DPT, DPYSL3, DSP, DUT, DVL1, ECHS1, ECT2, EIF2S2, ELANE, ELAVL3, ELL, EMD, ENO1, EPX, ERLIN1, F13A1, FAM124B, FANCA, FAT2, FBXL5, FCAR, FCER1G, FCRL2, FDPS, FGR, FKBP15, FLT1, FOLR2, FOXG1, GCM1, GDF5, GIPR, GMFB, GNG3, GOLGA3, GOLGA4, GOSR2, GP1BA, GP5, GPN3, GPR183, GPR52, GRM6, GTF2H5, GYPB, GZMK, H2AZ1, H3-3B, HBB, HBD, HCK, HDC, HEXB, HIC1, HLA-DQA1, HMOX2, HOXC10, HS3ST3B1, HSP90B1, HSPB7, HTR2B, HTRA2, HYAL2, IARS1, IGLL1, IKZF4, IL12B, IL1A, IL1B, IL2RB, ISLR, ITK, KANK3, KCNJ1, KIAA1614, KIF22, KIF3B, KIRREL1, KLF1, KLF15, KLHL9, KNG1, KRT6B, LAG3, LAIR1, LAMB3, LAMP1, LAPTM4B, LAX1, LECT2, LGALS1, LIMD2, LPO, LTBR, MAP3K9, MAPK12, MBD4, MED7, MGAT2, MKI67, MMP17, MMP3, MMP8, MNT, MORF4L2, MPZL2, MS4A2, MS4A6A, MSL3, MYH7, MYL4, MYL6, MYO16, NAP1L4, NCR1, NDUFB4, NDUFS5, NFKB1, NFYA, NKRF, NKTR, NNAT, NOVA2, NR2C1, PCDHGA11, PDCD1, PHF20, PIWIL2, PKP1, PLCL1, PNMA8A, PNPLA2, POLE, POU3F3, POU6F1, PPP2CA, PREB, PRELP, PRKAG1, PRKG2, PRL, PRTN3, PRX, PSMD2, PSMG1, PTGDR, PTPN4, QRSL1, RALA, RAPGEF6, RBL2, RGS13, RING1, RNASE2, ROBO4, RPA3, RPL8, S100A12, SARDH, SEC24A, SFN, SGCD, SGCG, SIGLEC6, SIRPG, SLAMF8, SLC19A1, SLC45A2, SLC4A1, SNUPN, SNX2, SOX15, SP140, STAP1, STUB1, SULT2B1, SUPV3L1, TACSTD2, TGFA, THADA, TMED1, TMEM40, TNFRSF13B, TNFRSF14, TNFRSF4, TNFSF11, TNNI1, TNXB, TP53AIP1, TRAT1, TREM1, TRIM48, TRMT61A, TRPM1, UBASH3A, UBE2B, UBE2N, UTP20, VWF, XCL1, XPNPEP3, ZAP70, ZBTB22, ZBTB32, ZKSCAN3, ZNF629, ZNF710, ZNHIT3

Column: EMS127617-supplement-supplementary_table_1.xlsx-64_cell_types_signatures_txt-Unnamed_16
Caption: T-cells, and T-cell subpopulations with intermediate functional states as well as T regulatory Cells (**supplementary table 1**)
Genes (275): AAK1, ACTR1A, ADAMTS12, AHSP, AP2S1, AP3B1, APCS, APOA1, APOA2, APOBEC3C, APOC3, ARHGAP15, ARHGAP33, ASAP3, B3GNT3, BANP, BEST1, CALB1, CCDC81, CCL24, CCL25, CCL7, CCL8, CCR1, CCR2, CCR5, CCR6, CD19, CD33, CD37, CD86, CD8B, CDH18, CDH19, CDK4, CENPE, CETN3, CETP, CGRRF1, CHMP7, CHRND, CHRNG, CLCN7, CLEC10A, CLEC5A, CLIC1, CLSTN2, CMKLR1, CNKSR1, CNTFR, COL3A1, COL6A1, COL6A2, COMP, COPA, COPB1, COPZ1, COX7B, COX8A, CPA1, CR1, CRTAM, CRYBB1, CSF1R, CSN1S1, CSNK2A2, CTBP2, CTNNA1, CTSG, CUEDC2, CX3CR1, DAXX, DCTN6, DIPK2B, DLG2, DLK2, DNAJB1, DR1, DVL1, ECHDC1, ECHS1, EDA2R, EDNRB, EIF4E2, EIF6, ELF3, ELN, EMCN, EPHA3, ERF, ERN1, ETF1, EWSR1, EXD2, FARP2, FBLN2, FBXO7, FCER2, FCN1, FCRL2, FDX1, FGF7, FGFR3, FLT4, FPR3, FXYD7, G0S2, GAD2, GATA1, GDI2, GNAS, GOLGB1, GOT2, GPD1, GPR15, GPR18, GPR3, GRB7, GYPE, GZMM, H4C6, HAMP, HBD, HDC, HINT1, HK3, HMGB2, HMGN4, HMOX2, HNRNPA1, HNRNPU, HOXD1, HPGDS, HS3ST2, HSPA4, HYAL2, ICOS, IFNAR1, IFT38, IL18RAP, IL1B, IL2RA, IL5RA, IMPDH2, INHBC, INPP4A, IPO5, IRF4, ITGB4, ITIH3, JAK3, KIF3B, KLF1, KLRG1, KRT14, KRT75, KRTAP1-1, KSR1, LDB1, LEP, LILRB4, LLGL2, LSM1, LSM2, M6PR, MACROH2A1, MAP2K5, MAP3K7, MAPK12, MASP1, MCF2L2, MDC1, MEN1, MLH1, MLLT1, MMP17, MMP19, MMP25, MMRN2, MORF4L2, MPHOSPH6, MPO, MRPL24, MTMR3, MTRF1, MUC6, MYBL2, MYH8, MYOZ1, NBR1, NEK2, NFATC4, NFRKB, NKAPD1, NKG7, NPAT, OMG, P4HB, PARP11, PDE3A, PHF20L1, PI3, PIK3C2A, PLCL1, PNP, PODXL, POU3F3, PPP2CA, PPP2R5C, PRF1, PRMT2, PSD, PTEN, PTGDR, PTN, RAB25, RAD9A, RARA, RBL2, REM1, RETN, RNASE2, RNASE3, RNF216, RNF34, RPL37A, RPL38, RUVBL1, S1PR2, SCEL, SEC24A, SH2D1A, SIM1, SLC11A1, SLC17A4, SLC1A7, SMAD5, SNPH, SNRPD1, SOX15, SOX18, SPAG16, SPAG8, SSNA1, STAG3, STAT2, SULT2B1, SUPV3L1, TBC1D16, TBCC, TBX21, TEK, TMEM147, TMEM39A, TNFRSF13B, TNNT2, TNPO3, TPP1, TPP2, TRAF3, TREM1, TRPM6, TRRAP, TSC1, TSPAN13, TUBA1B, TXN, UBE2G1, UBE2L3, USO1, VPREB3, WRAP53, XPNPEP2, ZFC3H1, ZMYND11

Column: EMS127617-supplement-supplementary_table_1.xlsx-64_cell_types_signatures_txt-Unnamed_17
Caption: T-cells, and T-cell subpopulations with intermediate functional states as well as T regulatory Cells (**supplementary table 1**)
Genes (268): ABCC2, ACE, ADM2, AHSP, ALDH1A2, APOA1, APOA2, APOC1, APOC3, APOE, ARHGEF15, ATG2B, BAIAP3, BCKDK, BTNL8, CAMK2B, CCDC121, CCL13, CCL22, CCR4, CCR5, CD180, CD72, CD79A, CDC50B, CDK7, CEACAM4, CEACAM7, CENPF, CHGB, CHRNG, CIAPIN1, CKM, CLEC10A, CLTA, CMKLR1, CNGA3, CNR2, COL14A1, COL5A1, COL6A2, COL6A3, COPA, COPB1, COX8A, CRH, CRISPLD2, CRYBB3, CSNK1G2, CSNK1G3, CSTF1, CTNNA1, CX3CR1, CYBB, DAXX, DHX16, DIAPH1, DNAJB1, DNASE1, DNASE2B, DOK5, DPP6, DR1, DYNC1LI2, EBF2, EIF2B2, EIF3E, EIF3G, ELL, ELN, ERAL1, ERBB3, ERN1, ETF1, ETV3, FBXL8, FBXW4, FDX1, FGF7, FGFBP1, FGG, FMO2, FOLR2, FOXG1, FOXI1, FPR2, FRMPD4, FTL, GALNT8, GAP43, GH1, GJA4, GJB3, GNB3, GP5, GPI, GPR17, GPR18, GPR183, GRAP2, H2BC14, H4C6, HADHA, HBB, HDC, HERC3, HEXB, HIVEP3, HLA-DOA, HMGB2, HNRNPA1, HNRNPA2B1, HOXD11, HTR1B, ICOS, IDUA, IFNAR1, IFNG, IGLL1, IL3RA, IL5RA, IPO5, IRF6, ITGAX, ITGB4, ITIH4, JMJD6, KCNC3, KCNJ5, KHDRBS2, KIF22, KIF2A, KLF15, KLRG1, KRT5, LAD1, LAPTM4A, LAPTM4B, LGALS1, LSR, LTF, LY6D, MATN1, MBD4, MBTPS1, MGAT2, MGAT5, MGST3, MKRN2, MMP11, MMP28, MMRN2, MRTFA, MS4A2, MSR1, MUSK, MYBPC2, MYCT1, MYL1, MYO1F, NCKAP1, NCR1, NEK1, NFE2L2, NHEJ1, NMUR1, NPAT, NPHP4, NUCLEOLIN, NUMA1, PARN, PCNA, PCNT, PDE6D, PF4V1, PGLYRP1, PHF7, PKP1, PLS3, PNPLA2, PODNL1, POLR2E, POP5, PPIB, PPM1F, PPP2CA, PPP2R2A, PPWD1, PRB4, PRRC1, PSG11, PTGDR, PTGES, PTGIR, PTN, PURA, PWP1, QPCT, RAB3B, RALA, RASA2, RASL12, RETN, RHOD, RIPK4, RNASE3, RNF113A, ROBO4, RPL38, RPLP2, RPS6KC1, RRP8, S100A14, S100B, SACM1L, SAMSN1, SBF1, SCN5A, SCRG1, SDF2, SEC23IP, SLC16A1, SLC19A1, SLC29A1, SLC31A1, SLC5A2, SLITRK3, SMAD5, SMC6, SMCP, SNTB2, SOCS3, SON, SORCS3, SPATS2, SPEG, SPINT2, SPTAN1, STAR, SULT2B1, SVEP1, TACSTD2, TIE1, TKTL1, TMEM222, TNFRSF13B, TNXB, TPP1, TRAT1, TRIM27, TRIM28, TRPM6, TSPAN32, TSPYL1, TSSK1B, TTN, TUG1, UBE2G1, UPK3A, UTP6, VAPA, VPREB1, VPREB3, WDR18, XCL1, YIF1A, ZAP70, ZBTB32

Column: EMS127617-supplement-supplementary_table_1.xlsx-64_cell_types_signatures_txt-Unnamed_18
Caption: T-cells, and T-cell subpopulations with intermediate functional states as well as T regulatory Cells (**supplementary table 1**)
Genes (256): ADAT1, AFF2, AFTPH, AIMP1, AP1M2, APOA2, APOC1, APOC3, APOE, APOH, APPBP2, ARG1, ASAP2, ATF6B, C6orf120, CA14, CCL17, CCL4, CCR2, CD209, CD244, CD79A, CD79B, CD96, CDH18, CETN2, CHN1, CKM, CLDN5, CLEC10A, CLEC1A, CMKLR1, COL14A1, COL19A1, COL5A2, COL6A3, COL8A2, COPB1, COPS6, COX6A2, COX7C, CPA3, CPAP, CPB1, CRTAM, CRYBB1, CRYGC, CSE1L, CSF1, CSHL1, CSNK2A2, CTBP1, CTLA4, CTSK, CUEDC2, CUX2, CX3CR1, CXCR3, CXCR6, CYBB, CYC1, DAD1, DAXX, DCTD, DEPDC5, DHX8, DPP8, DR1, DSP, ECT2, EEF2, EIF3E, ELK4, EPHB2, EPX, ERAL1, ERF, ESR2, EWSR1, FABP6, FAM124B, FAM76A, FBXW11, FBXW4, FCRL2, FDPS, FDX1, FGFBP1, FIBP, FKTN, FLNC, FLT3, FPR3, FSHB, FTL, FXYD7, GABRQ, GAD2, GATA1, GEM, GGNBP2, GIMAP6, GJB4, GJB5, GNG3, GNLY, GOLGA3, GP1BA, GP5, GPR15, GPR25, GRB2, HCFC1, HCK, HES2, HEXA, HLA-DOA, HMBS, HNRNPA1, HNRNPH3, HPGDS, HRH4, HS3ST3B1, ICOS, IFT38, IGLL1, IL10, IL2RB, IL3RA, IL5, IL9, ILK, ITGA8, ITGA9, ITGB7, ITK, JUP, KANK3, KCNA5, KCNJ1, KCNK7, KCNN1, KDELR2, KLHL9, KLRD1, KLRG1, KRT5, KRT6A, KRT75, KSR1, LAIR1, LDHB, LGALS1, LPAR4, MANF, MAP3K9, MAPK12, MAPK14, MBNL1, MIOS, MNT, MPO, MS4A6A, MSL3, MST1R, MTMR3, MYBPC2, MYL11, MYL4, MYO9B, MYOZ1, NBR1, NCF4, NCK1, NDUFB1, NFATC4, NFE2L2, NGDN, NUDCD3, OMD, PARP2, PAX5, PCDH1, PFN2, PGF, PGLYRP1, PHF1, PI4KB, PKLR, PLCL1, PLXDC1, PNOC, PODNL1, POLA1, POLR2G, PPP2R5D, PRDM2, PRKG2, PSG11, PSMC5, PSMD10, PTK6, PTX3, QRSL1, RAB25, RAPGEF6, RBL2, RER1, RIOK3, RNASE2, RNH1, RPS6, S100B, S1PR2, SALL1, SDC2, SH2D3A, SIRPG, SIT1, SKI, SLC19A1, SLC1A2, SLC31A1, SLC45A2, SLC6A12, SNPH, SNUPN, SON, SP140, SSR4, SSTR3, STAB1, STAG3, STUB1, SUPT6H, SUPV3L1, TBX5, TIE1, TNFSF11, TNFSF18, TPO, TRADD, TRAT1, TRPM3, TRPM6, TSPAN32, TSPO2, TUT1, TXNL1, UBA5, VPREB3, ZBED2, ZBP1, ZCCHC8, ZNRF4, ZZZ3

Column: EMS127617-supplement-supplementary_table_1.xlsx-64_cell_types_signatures_txt-Unnamed_19
Caption: T-cells, and T-cell subpopulations with intermediate functional states as well as T regulatory Cells (**supplementary table 1**)
Genes (233): AGK, AGPAT4, AICDA, AKAP3, ANKRD55, AP1M2, APOC1, APOC3, APOE, ARG1, ARL8B, ASGR2, ATP6V1G1, ATP8B4, BAG3, BAHCC1, C19orf53, CCL18, CD164, CD209, CD79B, CEPT1, CHGB, CHRNA4, CIAPIN1, CLDN4, CLDN5, CNN2, CNTFR, COL13A1, COL6A1, COPS2, COX5B, COX7A1, CPA1, CPB1, CRTAM, CSF1R, CSN1S1, CSNK1A1, CTNNA1, CTRB2, CTSG, CX3CR1, CYBA, CYP11A1, CYP19A1, CYP27A1, DAXX, DDOST, DDX10, DES, DHX34, DIAPH1, DIPK2B, DLST, DNAJB1, DPAGT1, DR1, DUSP8, EIF2S2, EIF4G2, EIF5, EMCN, EMILIN1, ERG, F13A1, F2RL2, FAM124B, FBXL8, FCAR, FCRL2, FGF7, FGF9, FGFBP1, FGR, FLT4, FMO1, FN1, FNBP4, FTL, GABPA, GAP43, GDI2, GGA2, GIN1, GLE1, GNA15, GNG3, GOLGA4, GOT2, GP5, GPR15, GRM3, HADHB, HCRTR1, HDC, HERC3, HEXB, HK3, HLA-DOA, HMGB2, HNF1B, HPCA, HPGDS, HTR3A, HYAL2, ICOS, IGLL1, IK, IL10, IL17RC, IL18RAP, INPP5A, IPCEF1, IPO7, ITGA2B, ITGA9, ITGAL, KCNJ5, KCNMB1, KDR, KEAP1, KIF5A, KLRB1, KLRG1, KRT1, KRT6A, KRT6B, KRT6C, LAD1, LAMP1, LEPROTL1, LILRA5, LONP1, LRCH4, LY9, LYVE1, MAB21L2, MASP1, MBD4, MECR, MGAT2, MLANA, MMP17, MPHOSPH6, MPO, MRPS31, MS4A2, MYBPH, MYH1, MYH2, MYOD1, NAALADL1, NFE2L2, NGDN, NGLY1, NKG7, NMUR1, NPR1, NR2C1, NYX, OCRL, OLIG2, OSM, P2RX7, PDGFB, PDZK1IP1, PGK1, PGLYRP1, PHKG1, PI3, PLCB2, PLCG1, PLCL1, POLE2, POU4F2, PPP2CA, PRDM4, PRKN, PRTN3, PSKH1, PTP4A2, PTPN11, PURA, RAB25, RAG2, RALA, RARA, RBP1, REM1, RNGTT, RPL37A, RREB1, RRP1B, RUVBL2, SCRN1, SDAD1, SEC63, SELE, SERPINC1, SF3B5, SLC1A7, SLC6A12, SLC6A7, SNX2, SOCS3, SON, SOX15, SPAG8, STAC, STUB1, SUPV3L1, TBX21, TBX5, TCF3, TGM3, TMED1, TMEM39A, TMEM40, TNFRSF4, TRAF1, TRAT1, TREML2, TSPAN13, TTN, TULP4, WIPI1, WNT2, XCL1, ZBP1, ZBTB40, ZMYND11

Column: EMS127617-supplement-supplementary_table_1.xlsx-64_cell_types_signatures_txt-Unnamed_20
Caption: T-cells, and T-cell subpopulations with intermediate functional states as well as T regulatory Cells (**supplementary table 1**)
Genes (237): ABCF2, ABI1, ADAMTS8, AP1M2, APOC3, APOE, APOH, ARHGEF15, ATP8B4, AURKAIP1, BAAT, BAG2, C19orf53, CALCOCO2, CBX6, CCL22, CCL23, CD101, CD160, CD209, CD84, CEACAM1, CETP, CFH, CHRNG, CLDN3, COL5A3, COL6A2, COPA, COX6A2, COX7A1, COX7B, CPN1, CRHR2, CSF1, CSF3R, CSNK2A2, CXCL9, CXCR6, CYBB, CYP2A7, DAB2, DCTN1, DMWD, DNAJB1, DNAJB14, DR1, DRG2, DUSP8, DYNC1H1, E4F1, EBAG9, EIF4G2, ENO1, EPB42, EPO, ERH, ESD, FANCE, FBXL4, FBXW4, FCAR, FCER1G, FCN1, FCRL2, FGB, FGF12, FN3K, FOXP3, FST, FTL, GATA1, GCM1, GDF5, GDI2, GEM, GK2, GLO1, GLRA2, GNLY, GOLGA1, GP9, GPR18, GPR25, GRIA3, GRIK3, HACL2, HADHA, HADHB, HCCS, HES2, HEXA, HLA-DPB1, HMGN4, HOXD3, HPGDS, HRC, HRH2, HSD17B3, ICOS, IDUA, IFI6, IFNA2, IKZF4, IL10RA, IL3RA, IL5, IRF5, ITGA3, ITGA9, KCNJ14, KCNJ5, KEL, KIF3B, KIFC3, KLHL3, KLRB1, KRT1, KRT14, KRT6B, LAG3, LAMA5, LECT2, LILRA5, LRCH4, LY9, LYL1, MAPK12, MCF2, MCHR1, MCOLN1, MGST3, MMRN2, MOGAT2, MPL, MPZL2, MRPL12, MRPS2, MSL3, MTDH, MTIF2, MYBPC2, MYOG, NAA16, NCAPD3, NCK2, NDUFB1, NFE2L2, NPY5R, OBSCN, OGN, P2RX1, PABPC3, PARP11, PDE1B, PFDN5, PGLYRP1, PLCG1, POLR2A, POU3F1, POU6F1, PPL, PPP2CA, PRDM10, PRDM2, PRKCB, PSMD8, PSRC1, PTGIR, PTTG2, PWP1, RAG2, RELA, RETN, RFX2, RHD, RING1, RPL14, RPL8, S100A14, S100B, SACM1L, SCRG1, SDC2, SDCBP, SEMA6B, SERPINB5, SERPINC1, SERPINI2, SETD2, SFN, SGSM2, SIRPG, SLC24A1, SLC9A5, SMAP1, SNF8, SNTB2, SON, SOX18, SPCS1, SPN, STAP1, SULT2B1, SYN2, TBC1D16, TBC1D2, TBCC, TCEAL4, TCF21, TECPR2, TFAP2C, THAP3, TNFSF18, TOMM20, TOP1, TOR1A, TP73, TPP2, TRAF3IP3, TREM2, TSC1, TSLIG3A, TSPYL1, TUG1, UBE2Q1, UCP2, URB1, VCAN, VTI1B, VWF, YME1L1, ZAP70, ZNF154, ZNF263, ZNF264, ZNF471

Column: EMS127617-supplement-supplementary_table_1.xlsx-64_cell_types_signatures_txt-Unnamed_21
Caption: T-cells, and T-cell subpopulations with intermediate functional states as well as T regulatory Cells (**supplementary table 1**)
Genes (235): AKAP3, ANAPC13, AP3B1, APOE, APOH, ARHGAP15, ARHGEF1, ARSL, BCHE, BDH1, BHMT, CABIN1, CCL23, CD163, CD96, CDC14A, CHMP7, CHRM2, CLCNKB, CLEC1A, COL6A3, COPB1, COQ6, COX7B, CPSF4, CRIP1, CRMP1, CRYGA, CTBP1, CTBP2, CTNNBL1, CTRL, CXCL3, CYBB, CYC1, DCC, DCN, DCT, DDB1, DDX41, DEPDC5, DES, DIDO1, DNAJB1, DPT, DRG2, DYNC1H1, E4F1, ECT2, EHF, EIF4EBP2, EIF4G1, EPN2, EPRS1, ERG, ETV3, FBXO21, FBXW11, FCER1A, FCER1G, FCRL2, FDX1, FKBP2, FLOT2, FLT4, FMO1, FNTA, FOLR2, FOXC1, FZD9, GABBR1, GCNT2, GLB1, GNA13, GNG3, GOLGA4, GOT2, GPI, GPR3, GRIA3, GRM2, GRM6, GSTM5, H3C1, HACL2, HAS1, HCFC1, HDC, HES2, HEXA, HEXB, HLA-DOA, HNRNPM, HOXB2, HRC, HSP90B1, HSPA4, HSPA6, HYAL2, ICOS, IDE, IFNW1, IFT54, IL12B, IL5, ILF2, IMPDH2, INTS15, ITGA2B, ITGAL, ITGB3, ITK, KALRN, KANK3, KCNK13, KCNN3, KIF22, KLRD1, KLRG1, KRT14, KRT16, KRT75, LAIR1, LAPTM4A, LDHB, LIMK2, LONP1, LPAR4, LRP2BP, LRPPRC, LTA, LTC4S, MAP3K3, MARCO, MATN1, MED31, METAP2, MMP8, MPL, MPO, MRPS27, MSR1, MT2A, MYCT1, NCR1, NDUFB7, NFATC4, OLFML2A, OMG, P2RY14, PAX5, PAX8, PCDHGC3, PDZK1IP1, PEX19, PFN2, PIKFYVE, PKP1, PLCL1, PLXDC1, PODNL1, POU2F1, POU6F1, PREB, PRF1, PRKG2, PRSS8, PSD, PSMD2, PTGER1, PTPN7, PYHIN1, R3HDM1, RAB25, RAB8A, RAG2, RAPSN, RBM5, RFC2, RGS1, RNF41, ROBO4, ROM1, RPN1, RPS14, RRAS2, RRM1, RWDD3, RXRB, S100B, SAMSN1, SETD2, SFPQ, SGCA, SH2D1A, SLAMF8, SLC16A1, SLC19A1, SLC25A44, SLC4A5, SPIB, SSR1, STAR, SUPV3L1, TACSTD2, TBCC, TBX21, TCEAL4, TCTN3, TFAP2C, TFDP1, TIE1, TLR7, TMEM147, TMEM40, TOR1A, TPP2, TRAF3IP3, TRAT1, TRO, TXN2, UBA5, UBE2B, USP16, USP36, USP4, USP7, WFDC1, WWP2, XPOT, YAP1, ZKSCAN3, ZMYM1, ZNF264, ZNF701

Column: EMS127617-supplement-supplementary_table_1.xlsx-64_cell_types_signatures_txt-Unnamed_22
Caption: T-cells, and T-cell subpopulations with intermediate functional states as well as T regulatory Cells (**supplementary table 1**)
Genes (223): AAK1, ACTR1A, ADM2, ANKRD55, APH1B, APOH, ARPC1A, ARSL, ASGR1, ATP6AP2, ATP6V0D1, BCL2L11, CCL24, CD226, CD244, CD96, CEACAM1, CFB, CFI, CHRNA2, CIITA, CILP, CLDN5, COL5A3, COL8A2, CORIN, COX8A, CPAP, CRYBA4, CSF2RB, CTLA4, CTNNBL1, CX3CR1, CXCR3, CYBA, CYP19A1, CYP2A7, DAB1, DGKB, DHX34, DIO2, DLX4, DOC2B, DOLK, DSTN, DUSP11, DVL1, DYNC1LI2, ECT2, ELK1, ELK4, EMD, EPCAM, EPRS1, ESS2, EXOSC5, FCER1G, FCN1, FDX1, FEN1, FEZ2, FGFBP1, FGL2, FLT1, FNBP4, FOLR2, FOLR3, FOXC2, FOXD1, FOXP3, FRMPD4, FST, FTO, G0S2, GABRA1, GABRA4, GDF2, GGA2, GIPR, GJB1, GLUD1, GNLY, GPR17, GPR171, GRIA1, GRIK3, GUCY2D, GYG1, H3C1, HADHB, HAND2, HAS1, HAUS3, HCRTR1, HDLBP, HEXA, HEXB, HK3, HNRNPA0, HNRNPL, HTR3A, IK, IL17A, IL1A, IL21R, IL2RA, IL5, INSL3, INSM1, IPCEF1, IRF4, ITGA2B, ITGA9, JAK3, KCNJ5, KCNK10, KCNK7, KCNMB1, KCNN3, KRT1, KRT16, KRT17, KSR1, LAG3, LAMA5, LMTK2, LTK, LYL1, M6PR, MAPK12, MASP1, MBD4, MKRN2, MMADHC, MMP19, MOG, MPO, MRPL12, MRPS31, MS4A6A, MSL3, MYBPC1, MYBPH, MYOF, NACA, NCR1, NDFIP1, NDUFA8, NFKB1, NMUR1, NNAT, NOL9, NOTCH4, NPM1, NQO1, PCDH12, PEX12, PHF20L1, PHKG1, PLA2G4A, PPM1B, PPP2CA, PRKACG, PRKAG1, PRKG1, PRTN3, PTK6, PTPN4, PTPRC, RAB25, RAB5B, RAD9A, RAPGEF1, RAPGEF6, RASIP1, REM1, RFC5, RGS9, RNASE2, RNF34, ROS1, RPE65, RPL38, S100A14, S100A2, S100A6, SDS, SELPLG, SERPING1, SETD1B, SF3A3, SLC35A2, SMC5, SMC6, SNPH, SS18L2, SSTR3, STX8, SUB1, TACO1, TACR3, TACSTD2, TCL1A, TCOF1, TEK, TFCP2, TMEM184B, TMEM40, TNFRSF4, TOP2A, TRADD, TRAF1, TRAP1, TRO, TSHB, TSHR, TUB, TULP4, UBE2D1, XPOT, XRCC2, ZFC3H1, ZNF200

Column: EMS127617-supplement-supplementary_table_1.xlsx-64_cell_types_signatures_txt-Unnamed_23
Caption: T-cells, and T-cell subpopulations with intermediate functional states as well as T regulatory Cells (**supplementary table 1**)
Genes (218): AAAS, AAK1, ACD, ADAM12, ADNP, AGK, ALDH1A2, AMZ2, ANKRD55, AP1M2, ARHGEF1, ARHGEF5, ARSL, ASGR1, BAG2, BEST1, BHMT, C1R, CA5B, CCR6, CDK5RAP1, CFAP298, CIITA, CLDN6, COL13A1, CRYBB1, CSTF2T, CTSG, CXCR6, CYBB, CYP17A1, DACH1, DAD1, DCN, DGKG, DHX16, DIPK2B, DNTT, DPF2, DPT, DPYSL3, ECT2, EDNRB, ELN, ELP3, EML3, EPRS1, ERCC4, ERGIC3, ERN1, FANCE, FCER2, FDX1, FGR, FLNC, FLT1, FLT4, FNBP4, FOLR2, FPR2, FPR3, GABRB2, GAD2, GATA1, GGPS1, GJA4, GK, GLE1, GLT8D1, GOLGA1, GOLGA3, GOLGA4, GPR15, GRIA3, GRM2, H2AZ1, H4C6, HADHB, HCFC1, HDAC1, HDLBP, HELZ, HIC1, HK3, HMGCL, HOXD3, HS3ST2, IBSP, ICMT, IFNW1, IFT54, IGFBP2, IL10RA, IL18RAP, IL1B, IL24, IL5RA, INHBC, INPP5B, ITGAL, ITK, KARS1, KCNQ2, KCTD5, KDM6B, KDR, KIF2A, KRT1, KRT17, LAD1, LAIR1, LHX1, LILRB4, LPAR4, LSR, LTA, LY86, LY9, MAB21L2, MAP3K9, MCM4, MCM9, MDH1, MDN1, MED31, MEFV, MSR1, MST1R, MTIF2, MUSK, MYBPC2, MYH11, MYOM1, NAA16, NACA, NCKAP1L, NDUFS8, NPY2R, NTRK1, NUDCD3, NUP98, OBSCN, OLIG2, OSM, P4HB, PCGF3, PEX2, PFN2, PGLYRP1, PJA2, PLD2, PLXDC1, PNP, POP5, PRKG1, PRL, PRMT3, PRSS8, PTGDR, PTGIR, PTPRCAP, PYGM, PYHIN1, RAB25, RAB8A, RAD23B, RASA2, RBL2, RBM34, RRM2, S100A12, S100A14, SCNN1A, SCNN1D, SEC24A, SEMA6B, SERPINB10, SERPINC1, SFPQ, SGCA, SH2D1A, SIPA1L3, SLAMF1, SLC2A2, SLC6A7, SNPH, SOX15, SOX18, SP140, SPCS1, STAB1, STAG3, SYN3, TBC1D5, TBX5, TCOF1, TGOLN2, TIE1, TMEM39B, TNFRSF4, TNFSF11, TOMM7, TOP2B, TOX4, TRIM32, TTN, TUBG1, UAP1L1, VWF, WBP11, WDFY3, WNT1, XRCC2, YAP1, ZAP70, ZBP1, ZFPL1, ZNF471

Column: EMS127617-supplement-supplementary_table_1.xlsx-64_cell_types_signatures_txt-Unnamed_24
Caption: T-cells, and T-cell subpopulations with intermediate functional states as well as T regulatory Cells (**supplementary table 1**)
Genes (208): ABCA6, ABTB2, ADAM12, ADAM20, APPBP2, ARHGEF1, ASGR1, BAAT, C19orf53, C4BPA, CBY1, CCNB2, CD101, CD180, CD96, CDC50B, CDK10, CLDN5, CNR2, COPS6, CRABP2, CRTAM, CSHL1, CXCL9, CXCR3, CYP19A1, DAB1, DCTPP1, DDX24, DDX3X, DEFB1, DGKB, DHX8, DLEC1, DNM1, DPF3, DPYS, DUSP2, EEF1D, EIF4G2, ENO1, ERBB3, EVC, EXOSC5, FDX1, FGF7, FLT4, FN1, FNDC3A, FPR2, FPR3, FTL, FXYD7, GABPB1, GABRG2, GALNT3, GK2, GLO1, GMPR, GOLGA4, GPR171, GPR4, GRIK1, GTF3C1, GYG1, GYPA, HCRTR1, HDC, HELZ, HEXA, HIF1A, HINT1, HMGCL, HNRNPM, HPS1, HRC, HS3ST2, HTT, HYAL2, IBSP, ID1, IFNB1, IFT38, IGFBP3, IL17A, ILF2, ITGA2B, ITGA6, ITGAX, ITIH4, JAK3, KCNA5, KCNJ14, KCNN3, KCNQ3, KLHL9, KRT1, LAD1, LAMA3, LAMP1, LCN1, LCP2, LEPROTL1, LGALS1, LMOD1, LPAR3, LRRC36, LSM5, LYVE1, MAP3K3, MED13L, MICB, MIER2, MMP17, MMRN2, MPL, MT2A, MTRF1, MYBPC1, MYBPH, MYL4, MYO7A, NCR1, NFYA, NOL9, NPR1, NUBP1, NUDC, OSBP, P2RX7, PADI4, PDCD1, PDCD6IP, PDZK1IP1, PFN1, PI3, PIGF, PLXNB3, PNN, PODNL1, POU6F1, PRDM4, PRDX1, PRDX4, PRDX6, PREB, PRKG1, PRPH2, PRRG2, PTK6, PTTG2, RAE1, RAPGEF6, REC8, RGS1, RNH1, RNMT, ROBO4, RXRG, S100A14, S100PBP, SDF2, SDS, SERPINC1, SERPING1, SGCG, SIRPG, SLC12A1, SLC5A5, SLC6A12, SMARCA4, SON, SORCS3, SPI1, SPINT1, SPTAN1, SRPRB, STAP1, SULT2B1, TBC1D16, TBX21, TCF20, TCF21, TECPR2, TESK1, TGM3, TMEM11, TMEM50A, TNFRSF13B, TOMM20, TPSAB1, TRAF3IP3, TRIM25, TRIM27, TRMT112, TXNL4A, UBAP2, VSIG4, WASL, XCL1, ZBTB11, ZBTB40, ZNF154, ZNF16, ZNF426, ZNF609, ZNF750, ZNF76

Column: EMS127617-supplement-supplementary_table_1.xlsx-64_cell_types_signatures_txt-Unnamed_25
Caption: T-cells, and T-cell subpopulations with intermediate functional states as well as T regulatory Cells (**supplementary table 1**)
Genes (203): ACAP2, ACBD3, ACD, ADAMDEC1, ALG8, ANKRD55, ARHGEF15, ASCC1, ATF6, ATXN10, ATXN7, B3GALT5, BAAT, BAG3, BHMT, BUD31, C1R, C2, C5, CBY1, CD180, CD96, CELA2A, CERT1, CHMP7, CIITA, CLEC10A, CLEC5A, CNKSR1, COL5A3, CORO2A, COX6A2, CUBN, CUEDC2, CYBA, CYP21A2, DDX24, DEFA6, DGKG, DLG2, DNAJB14, DPF3, DPYSL3, DR1, DSP, EIF2B2, ELL, ELN, ELP3, EPN2, ERCC1, ERF, ESR2, F13A1, FAP, FASTKD2, FKBP15, FNBP4, FPR2, FST, FTL, GAD1, GATA6, GDF5, GDI2, GIPR, GJA4, GLG1, GMFB, GNAL, GNAT2, GNLY, GP1BA, GPI, GRM4, GTF3C1, GYG1, GYPB, GZMH, HAND2, HCK, HDAC1, HEXA, HEXB, HIF1A, HLCS, HMGB2, HNRNPH3, HOXD3, HPCA, HSPA4, HTR2B, ICOS, IDUA, IGFBP5, INPP5B, INSM1, INTS5, IPO5, ISLR, ITGA9, ITGAX, ITGB4, ITK, KCNJ5, KCNN3, KIFC3, KLC1, KRT6C, LAMA3, LAMB3, LILRB4, LIMS1, LTC4S, MAB21L2, MAPK13, MGAT5, MINPP1, MMP28, MNDA, MORC2, MPO, MTF1, MTG1, MTHFD2, MYBPC2, MYCT1, MYF6, MYO16, MYO1F, MYOF, NAA16, NDUFB3, NEK2, NME3, NOTCH4, NPM1, NSD2, NUDT9, P2RX1, P2RX7, P2RY10, P2RY14, PAX5, PCIF1, PLAGL2, PLCG1, POLR3E, PPP2CB, PRDM2, PRG2, PRL, PRMT3, PRP4K, PSD, PSMA2, PTGIR, PWP1, RBM39, RPL38, RPN1, RPS6KB1, RPS6KC1, RRH, RYK, S100A6, SERPINC1, SHANK1, SIGLEC8, SLC25A12, SLC6A11, SLN, SNAPC2, SNRPD1, SON, SPN, SRY, ST14, ST8SIA2, SUPT6H, SUPV3L1, TADA2A, TAL1, TBX4, TCF21, TCL1A, TFCP2L1, TGM3, TNXB, TPO, TSLIG3A, TSPAN32, TUT1, USP6, VCAN, VIM, VWF, WWP2, ZBTB39, ZKSCAN3, ZMYND11, ZNF444, ZNF446

Column: EMS127617-supplement-supplementary_table_1.xlsx-64_cell_types_signatures_txt-Unnamed_26
Caption: T-cells, and T-cell subpopulations with intermediate functional states as well as T regulatory Cells (**supplementary table 1**)
Genes (201): AFTPH, AKAP4, AKAP6, AKR7A2, ATXN7, BAAT, BHMT, C4BPA, C6, CCL1, CCR2, CCR9, CD96, CIITA, CLEC4E, CLPP, COL14A1, CPA2, CXCR3, CYFIP1, CYP11A1, DAZL, DCN, DCTPP1, DEF8, DEFB1, DLGAP5, DNAJB1, DYNC1I1, DYNLRB1, EDC4, EDN2, EDN3, EFNA2, EIF4E2, ETF1, ETV5, FAM107A, FBLN2, FBXL5, FBXO21, FCAR, FKTN, FPR3, GDF5, GFI1B, GIMAP4, GLB1, GLE1, GLI2, GMIP, GNAO1, GNB1, GNG5, GOLGA4, GPD1, GPN3, GPR171, GPR183, GPR52, GRM6, GRSF1, GUCA1A, GYPE, GZMA, GZMH, HES2, HIBCH, HIPK1, HK3, HLA-DRA, HNRNPA1, HNRNPU, HOXD3, HPS1, HSD17B3, HSP90AB1, HTR2A, HYAL2, IDUA, IFITM2, IGF1, IL24, ILF2, IREB2, ITGB6, KANK3, KCNK7, KCNN3, KDR, KLRG1, KRT1, KSR1, LAMA4, LAMB3, LMTK2, LPO, LY6D, LYL1, MARK3, MAST1, MC4R, MED17, MIF, MLLT3, MMP9, MMRN1, MPL, MS4A5, MUSK, MYBPH, MYH1, MYO1F, MYOZ2, NCAPH, NDUFS6, NFE2L2, NKG7, NMUR1, NOVA2, NTHL1, NUDCD3, NUP98, OAT, OBSCN, PAK2, PAX5, PDCD11, PIP4K2B, PNOC, POP5, POU6F1, PPP2R5D, PRDM11, PRDX1, PRRG2, PRX, PSMA4, PSMA6, PSMD10, PURA, PYHIN1, RAC1, RETREG3, RGS13, RIPOR1, RNF2, RPS21, RPS6KC1, RRS1, RXRB, S100A10, SEC24A, SERP1, SERPINB10, SERPING1, SETD1B, SGCD, SGSM2, SLC12A4, SLC25A32, SMAD2, SNED1, SNX1, SP140, SPINT2, SPTA1, ST8SIA2, STAG2, SUPV3L1, SUV39H1, TBX1, TBX5, THBD, TMEM59, TNFRSF12A, TNFRSF4, TNFSF18, TNNC2, TNPO1, TPP2, TPR, TPT1, TRAT1, TRPC4AP, TSGA10, UBASH3A, USP16, USP36, USP47, USP7, VAPA, VPREB1, VPREB3, VSIG4, XPO1, XPOT, YAF2, YME1L1, ZBED2, ZNF239

Column: EMS127617-supplement-supplementary_table_1.xlsx-64_cell_types_signatures_txt-Unnamed_27
Caption: T-cells, and T-cell subpopulations with intermediate functional states as well as T regulatory Cells (**supplementary table 1**)
Genes (195): ACSL3, AGFG1, AMOTL2, ARHGEF15, ATP2C1, ATXN2, BAG3, BHMT, C1R, C4BPB, C5, C8A, CCL13, CCL7, CCL8, CD101, CD180, CD200, CD93, CD96, CDT1, CEPT1, CFP, CHMP2A, CHMP7, CLCA2, CLEC5A, CNIH4, COPS7A, CPB1, CRTAM, CSRP3, CSTF2T, CXCR3, CYSLTR2, DAD1, DCHS1, DCT, DDX31, DEF8, DIO2, DIPK2B, DLG2, DPP6, DYNLT1, EIF3E, EIF4G2, ELF3, EYA3, FBN1, FCAR, FCER1G, FEZ2, FGF7, FGL2, FKBP15, FOXP3, GDF3, GDF5, GIN1, GNAS, GNG3, GNLY, GOLGA3, GOT2, GPD1, GPR15, GRB2, GZMA, GZMB, H2BC3, HACL2, HAS1, HAUS3, HBB, HEXA, HEXB, HLA-DRB1, HMGA2, HMGN4, HNRNPD, HSPA6, HSPB6, HTR1B, HTR2B, HUWE1, ICOS, IFNAR1, IL10, IL5, INHBC, ISLR, ITGAX, JAG2, KCNN1, KDM6B, KDR, KLF15, KRT6C, LAIR1, LAMC2, LCP2, LEPROTL1, LGALS1, LOXL1, LPAR3, MAGEB1, MAN2A2, MAP3K9, MAPK3, MELK, MFN1, MLLT1, MORF4L2, MPO, MRPS11, MTMR3, MTR, MYBPC1, MYF6, MYH2, MYO16, NCK2, NDUFB2, NFKB1, NKAPD1, NOL12, NR2C1, NUDCD3, NUP210, NUP50, OLIG2, OSM, P2RX7, PAX2, PAX5, PCNA, PGAM2, PIGF, PIK3R2, PLEKHM2, PLXNB3, PNN, POLR1G, POU2F2, PPP1CA, PRDM10, PRSS8, PSD, PTPN12, RAB3IL1, RAG2, RAPGEF6, RBBP7, RNF121, RPL38, RRAS2, S1PR4, SCARF1, SERPINB5, SERPING1, SF3B4, SFN, SGCG, SH3GL1, SOX15, SPTAN1, SSNA1, STATH, TAF10, TBCC, TCF21, TCF3, TCL1A, TCL1B, TEK, TMEM40, TNNI1, TPO, TRAF1, TREM1, TRH, TSBP1, UBN1, UBXN4, USO1, VENTX, WDFY3, XPC, ZC3H13, ZMYND11, ZNF155, ZNF221, ZNF239, ZNHIT3

Column: EMS127617-supplement-supplementary_table_1.xlsx-64_cell_types_signatures_txt-Unnamed_28
Caption: T-cells, and T-cell subpopulations with intermediate functional states as well as T regulatory Cells (**supplementary table 1**)
Genes (189): ABTB2, ACTR1A, ADAMDEC1, ARL6IP4, ASPN, ATP8B3, C1R, C1S, C5, C6, C8B, CCL17, CCL22, CCN4, CD209, CDK10, CFAP298, CIAO3, CLEC5A, CSN1S1, CUBN, CUEDC2, CXCR2, CXCR6, DCHS1, DDOST, DNAJC7, DPYSL3, DSP, DYNC1I1, EIF3G, ENPEP, ENTR1, ERH, FABP3, FCN1, FCN2, FCRL2, FGFBP1, FGG, FKBP15, FOXC2, FRS2, FRS3, FSHB, GGA2, GINS1, GPM6A, GPR4, GRSF1, GSTO1, GTF3C1, GYG1, GZMB, GZMK, H2BC13, H2BC14, HADHA, HAUS3, HBD, HDLBP, HERC3, HEXB, HLA-F, HNRNPA0, HOXA5, HSF4, HYAL2, ICOS, IGF2BP3, IL10, IL12B, IL3RA, ITGA2B, ITGA9, ITGAX, ITIH3, ITK, JAK3, KCNC3, KCNJ1, KCNJ10, KCNJ15, KCNQ2, KRT10, LAMP1, LAPTM4A, LEPROTL1, LIN28A, LIN7C, LTB4R2, LTC4S, LUM, MAPK13, MAPK3, MAX, MBTPS1, MED13L, MFN1, MGAT5, MIF, MLANA, MMP17, MMP9, MMRN1, MMRN2, MRTFA, MS4A2, MTG1, MTIF2, MYBPC2, MYH1, MYH6, MYOZ2, N4BP3, NCK2, NEUROD2, NFATC4, NFKB1, NKG7, NMUR1, NOP53, NOTCH4, NRBF2, NTRK1, P2RX1, P2RX7, PDCD2, PEX19, PHKG1, PHKG2, PIWIL2, PKLR, PKP1, PNOC, PPRC1, PRDM2, PRF1, PRG2, PRTN3, PSMD8, PTGES, PTTG2, RAB3GAP1, RABGEF1, RAPGEF1, RBM5, RECQL4, RELB, RFC2, RHOF, RNASE2, RNF7, RNH1, RPL38, RPS16, SERPING1, SETD5, SIM1, SIRPG, SLC6A4, SP140, SPIB, SSR1, STAP1, SULT2B1, SYN3, TBL2, TERT, TFCP2L1, TFDP1, TIE1, TNFRSF4, TNFSF11, TNNT2, TPO, TPP2, TSC1, TSPYL1, TUT4, UCP3, VPREB3, WDR33, XPOT, YLPM1, ZBTB1, ZC3HAV1, ZNF219, ZNF771
